Gene lists read by software from the paper's tables and supplementary files (Rummagene). Names were converted to human gene symbols, whatever the organism studied; row order is not kept.

Genes (5): EGFR, PHLDB1, RTEL1, TERT, TP53
Column: v1.xml-Table_3-Nearest_gene

Paper: PMC3670948
